Paper: PMC11008408
Gene lists read by software from the paper's tables and supplementary files (Rummagene). Names were converted to human gene symbols, whatever the organism studied; row order is not kept.

Column: WJG-30-1609.nxml-Table_2-Gene
Genes (14): CFL1, STMN1, IFITM3, HMGB1, UBE2C, ITM2A, IL32, CCL5, DUT, MT2A, NUSAP1, CKS1B, PFN1, CCL4
